Paper: PMC12542223
Source: Rummagene, which extracts columns of genes from supplementary tables. Genes are given as human symbols even where the study used another organism, and not in the table's order.

Column: 42522_2025_179_MOESM1_ESM.pdf-22-G
Genes (6): PRB3, BAG6, GPANK1, CLIC1, MSH5, C6orf47
